Paper: PMC11122723
Source: Rummagene, which extracts columns of genes from supplementary tables. Genes are given as human symbols even where the study used another organism, and not in the table's order.

Column: life-14-00641.nxml-Table_1-Parent
Genes (7): IL1A IL2 IL3 IL4 IL5 IL6 IL7
